Paper: PMC9805394
Gene lists read by software from the paper's tables and supplementary files (Rummagene). Names were converted to human gene symbols, whatever the organism studied; row order is not kept.

Column: OMCL2022-9235358.nxml--Genes
Caption: gene expressions [22, 23]. All the sequences of the primers used are listed in **Table 1**  Primer sequences usedG6PDGRID2MDH2RIPK2CUL4BBCL6MRPS31GPIMAP2K1MAPKELAVL1RAB14KLF9ARF1ARFGAP1ATG7ABCA7E2F2SFT2D2MAPK7UHRF1GAPDH
Genes (21): ABCA7 ARF1 ARFGAP1 ATG7 BCL6 CUL4B E2F2 ELAVL1 G6PD GAPDH GPI GRID2 KLF9 MAP2K1 MAPK7 MDH2 MRPS31 RAB14 RIPK2 SFT2D2 UHRF1
